Paper: PMC10123531 (part 4 of 9)
Gene lists read by software from the paper's tables and supplementary files (Rummagene). Names were converted to human gene symbols, whatever the organism studied; row order is not kept.

Column: NIHMS1874945-supplement-Table_S5.xlsx-D3TCF7L1-Gene_Name
Caption: Model of SOX2 and WNT/β-catenin interactions during NMP specification. See also Figure S6 and **Table S5**
Genes (1348): SLC6A6, MACF1, EPHB1, KMT5B, CDH18, APOA4, TFAM, NXNL2, GPR19, NMBR, PCARE, NPFFR2, GCM1, ADRA2C, LRRN3, THEM4, MKRN2OS, WIPF3, GBA1, MBNL3, KANK1, TNIK, RBM20, FAM171B, MSMB, WDR64, EIF4A2, ALCAM, ZFP64, ODAD1, NFIB, CTIF, ADGRL1, ABCA13, CFAP61, ELMO1, NRG2, PPP2R2A, MMD, DLGAP1, SERINC3, SDK2, GPR37L1, ARHGAP18, NOL4, PCDH11X, TIAM1, SALL1, MYT1L, JADE1, FIGNL2, LIX1, ABHD12B, CFAP410, GALNT17, TOX2, GLI3, GANC, SGCD, USP25, DBF4B, PAGE1, OOSP1, TENT5B, ZNF462, HYI, TENT5A, POM121L12, NCAM1, CTNNA1, FNDC3A, UNC5D, ARB2A, FAM163B, SMPX, LYPD6B, KCNJ5, FOXP1, ATPSCKMT, LMX1B, RASL11B, CPXM1, BLTP1, KRR1, MTHFD2L, ADGRV1, EIF2AK1, HCRTR2, IPCEF1, RD3, WDR70, C8B, PAPSS2, MIOS, PWWP3B, MRPL15, LCORL, KCNH5, PTCH2, LRRC4C, H2BC5, CAPN14, TFAP2D, ALDH3A2, ADAM11, RFK, GOLGA7B, CLGN, MFGE8, FARP1, WDR75, ZNF519, HMGB4, CHD9, NPAS1, SLCO4C1, LYZL1, ADAR, PSMA1, ATRNL1, FGF8, FRG1, ECHDC1, KATNIP, SLC41A3, TNFSF18, DKK2, SRARP, ZDHHC6, OR10AC1, ADCY8, LMCD1, DNAJC15, IFNAR2, LRRC8D, RPH3A, CUL1, PCNX1, DKK1, SCRG1, CDH8, FRZB, GATB, NMS, NDST2, CFAP299, VWC2L, EEF1A1, GUCA1B, PAX7, ALDH1A3, LRRC42, CRHR1, SLC2A1, FHDC1, CCDC174, DAB2IP, VPS54, DLST, CYRIA, WNT8B, AKAP6, PSEN1, CHSY1, RNF24, SCNN1A, SPATS1, AUTS2, PDHA2, MTMR12, RBBP8NL, ITGBL1, WDR27, KRT9, ETNPPL, OSBPL5, MCHR1, CDH20, PNLIP, FLRT3, MYRIP, NXPE1, DDX10, LRP12, ABCD2, TNFAIP3, FAM167A, FGF14, NKAIN2, DGKB, JARID2, RARB, TMEM38B, CCDC190, PRSS48, PODXL, FIGNL1, FBXW11, SP8, MAGEB5, SPOCK3, BCL11A, LYRM9, EDARADD, TEX51, EDN1, EIF2AK3, RPE, BTAF1, RAB17, ANKRD44, ZNRF3, C10orf120, SLC36A3, TFPI, CST7, TNS4, ZBTB17, PRDM1, RXFP2, RIOX2, CRBN, DYNC1I1, RASGEF1B, APLNR, RAPGEF2, SRSF2, PNPLA1, TRIM44, TMEM181, MEAK7, GREB1, KEL, RNF8, SP6, CCBE1, MYH11, SCARB1, DDX18, PDCD6IP, ACOT8, LBR, ZBTB20, JDP2, GPR161, CTSV, ITGA6, CDCA2, CCDC112, PABPC4L, ABCC4, PPP2R1B, GRAPL, FUT9, ETV4, LGALS8, TEX13C, ZC3H12C, GNG2, DST, IFNG, OR10AD1, SELENOK, SP7, EXTL3, SASH1, KLHL1, SLC15A2, ZNF747, SORCS1, RHOBTB3, GLI2, DAAM1, NLRP1, ODF1, KDM4C, MTCL1, LDLRAD3, KRTDAP, DUSP6, TIPE3, REG3A, CDH4, ZMYM3, NSD2, IQSEC1, TVP23A, EIF4E, NDFIP1, MARCKS, TGFBR3, SSBP3, HOPX, SH3RF1, EYA2, ARFGEF2, CDKN2AIP, C4orf33, ELAVL2, ING1, INPP4A, RNF19B, GSE1, HTR1A, SLC22A16, ZSCAN25, FAM135B, XYLT1, PMAIP1, ENOX1, SKOR1, CPEB2, POFUT3, CBLN2, WSCD2, RAD51B, KPNA1, ST8SIA1, RIC1, RNGTT, MDH1, MFAP3, PLEKHA2, KLHL29, WDR6, EPAS1, PRTG, BMP7, MINAR1, FRMD1, SLC6A15, GSG1L2, PROM1, SLC25A44, KDM1B, PPM1H, ARPP21, SEMA3C, SHISA6, ENPEP, H2AC16, SPTAN1, LRRN1, MAF, TMEM114, CABLES1, ITGA9, TMEM158, FOXI1, MIS18BP1, FAM89A, PTPRB, FHIT, ANKFN1, PRICKLE1, NTRK2, ABLIM1, MMP16, RBPJ, NTPCR, TMEM250, CAMKMT, SNCAIP, HTR2A, PARP16, LAMC1, MEIS2, TNFSF15, PDE2A, PLPPR4, TNFRSF19, SYNDIG1L, ITGA1, PHACTR2, MAGEB10, ECT2, TFAP2A, CNDP1, LRP1B, TNFAIP8, TTLL4, ADGRL2, DCD, SYT16, AIG1, SLC7A14, XDH, CSF1R, SLCO2A1, RDH14, COLEC12, KCNG1, PTPRG, BRD2, TIMP3, C19orf25, HAPLN1, GRIK2, SH3PXD2A, LIMCH1, FRMD6, RAB28, IGSF21, LGALS12, CPD, NCOA6, CACNG3, TMCC1, TLE1, SLC27A6, MLLT10, HMGA2, CXXC4, CALM1, ACTN1, CLDN18, WDR74, PPP1R2C, MDGA1, H4C5, APOL3, WWOX, MMAA, RBPMS, CHSY3, TAAR2, SMAD7, ACVR2A, GABRG2, GHSR, DUSP22, DOK5, TSKU, GRM1, AXIN2, SPRY1, VCX2, CLEC3A, CDIN1, REV1, C10orf105, SEC24B, YTHDC2, RANBP3, EBF2, IGFL1, ZNF335, TLR5, TUBB6, ATXN7L1, MAPK4, ZNF703, DYNLRB2, MARCO, CLCN5, DCAF13, WNT4, KDR, HNRNPA3, SRC, SYT1, NRP1, SHTN1, PARP11, CNTNAP5, SDSL, TBC1D9, MSX2, SEPSECS, C12orf57, KCNJ12, UPP2, DOCK8, CLCN4, MSL3, SEMA6D, LMNTD1, TNC, CCDC141, ZNF584, ST6GAL2, ARHGAP22, E2F6, SCN5A, UTS2, RAD51AP2, KCNU1, RSL1D1, GPM6A, COL4A6, NPNT, FAM204A, ADAM28, MRO, MAGEA11, ARL4A, LSR, NDUFC2-KCTD14, CCNK, GFRA3, GIMAP5, CAPN13, WLS, HS3ST1, TMEM132D, NEGR1, C4BPA, RTTN, EPRS1, LEKR1, LGI1, CHST6, KCNJ3, IGDCC4, ELOVL7, TRMT5, SLC2A14, CCZ1B, SIX2, GLRX3, DAXX, ADRA1A, OPCML, PPARGC1A, FAM241A, SLC2A3, CLINT1, PUM1, DTNBP1, ARHGAP32, TRIM42, NEU3, CER1, CST5, AADACL4, VEGFA, FZD2, DNAAF10, NEK2, NTMT2, NODAL, TDRD15, TOB1, ERAP2, DNAAF6, HEXIM1, APOLD1, CXADR, LHX8, SLIT2, ACTR3, LRATD1, FST, USP7, APBA2, KLHDC10, NOTUM, ESRRG, TEX13D, EAPP, TGIF2LX, IL20RA, PDE4D, CAPZA3, TXNL4B, TRPS1, ATP11B, ZSWIM6, PSMC1, KCNA1, HMGCS1, SYT10, IRX5, HS3ST3A1, MEI4, ANKRD22, NBEA, SLC30A8, SLC30A1, SLC35F3, OR6K6, NTM, ALDH1A2, MDFI, PLPP7, PABPC1L2B, NEK7, SLC1A7, ARHGEF28, TTLL5, CATSPER3, PCMTD2, CLIC4, MAP1LC3C, FAXC, GPRIN3, NPVF, MRPS18A, LPP, RPS13, RANBP6, SMARCA1, THADA, SPINT3, MANF, PLCXD3, FGFR2, DACH2, CMTR1, SAG, DMBT1, GALNT10, CACNA1E, STX6, RP1, SIX1, LINGO2, SCAF11, CACHD1, CACNA2D1, TRIL, TRMT44, TREM2, AP2S1, INHBA, BMPER, SESN3, CLVS1, LRMDA, ABCA4, TMEM254, ZBTB10, BMPR1B, LRRTM4, PPP1R2B, FAM25A, FGFRL1, DLC1, DPP10, FOXI3, PPP2R2C, NRCAM, AAAS, EGLN3, RASSF10, ZNF280D, SORBS1, MTRES1, CITED2, NEUROD2, CNTNAP4, TEX10, VSNL1, PLEKHG3, NKD1, RCBTB2, PRAG1, SEC14L5, ITGA4, SEMA3A, LARGE1, GRIA3, OLFM4, CILP2, TMEM135, PCDH19, BMP5, ACAA2, GCNT1, SERPINA1, RXFP3, EGFLAM, CECR2, PRKX, WDFY2, SCG2, KCNH7, RNF19A, RNASE9, KYNU, MTMR10, MYO18A, FGGY, CDX2, SLC39A10, CADM2, TLE2, MYSM1, ZNF18, EOMES, DCAF4L2, SFRP1, ATP1A1, DNTT, C18orf63, NAA30, PLK2, FAM124B, PRELID2, PET117, MYRFL, METAP2, BNIP3, FZD5, NRXN3, NREP, SP5, LARP1, GFRAL, RHBDL2, TPK1, NDRG3, TENM4, TLCD1, CPED1, LRRN2, PPP2R2B, ZKSCAN2, TOMM20, SLC32A1, SKA1, SELENOF, TRIB1, SEZ6L, ROR2, CADPS, WSCD1, PLS3, UTP14A, PLA2G7, CERKL, C13orf42, CDH2, SFRP5, GTPBP10, KCNN2, PATJ, GADD45G, TSGA10, MAGEC2, DUS2, PAX9, ALDH1A1, SATB1, MTF2, MUC19, TRAPPC9, SATB2, GYPA, KLHDC7A, APOB, MAP3K13, TAAR8, SOX17, MYLK4, TBC1D32, KHDRBS2, STOX2, SREBF1, CNGA3, CDH7, PPP4R2, ALPL, SMAD5, RNF146, SLC35F4, TANC1, HHLA2, PIGM, SLC35A3, TSEN15, ZC4H2, ACOXL, WASHC3, CCDC182, DGKD, HSPA8, GLDC, SMIM12, ZFHX3, OCA2, LHFPL3, MRPL3, SNX16, HTR1B, DEPDC1B, NETO2, KLHDC9, KIAA0825, TCF7L2, CRB2, KCNS3, ZNF827, LGR5, KIF21A, TMEM132E, HS6ST1, H4C16, SPATA13, NR2F2, KIAA2013, RGMA, SLC44A1, FCRLB, ARAP2, YOD1, VAMP8, RALYL, TBC1D22A, TOP2B, RNASE1, GJA5, NPAS3, FOXC1, KLF5, EYA1, DLG2, CLIP2, ANK2, TAS2R1, PHF3, PDLIM1, PBOV1, CDH13, GABRB3, ANKRD13A, CDCA7L, TFB1M, MGAT5B, MTPN, CTNND2, RRAGC, SLC38A8, MMS22L, EML1, CFLAR, PMFBP1, EFCAB11, CRIPTO, ATF7IP2, ACTRT1, NUP35, ENTHD1, ADRB2, ETFB, ZBTB16, PDK4, PTPRT, TENM2, GPR82, DDX52, KCNQ1, SGK1, AFF3, METTL9, MXI1, NCOA3, ARHGAP24, CHMP1B, SLITRK3, MEPE, RSRC1, NTF3, SH3RF2, GRIK4, ABRA, STARD4, TSHZ2, B3GAT2, SLC13A3, TRMT9B, CDC50B, SIPA1L2, PARL, FRMD4B, ZP4, MAPK8, MDGA2, DEFA5, ME1, GC, TPGS1, KLF12, SLC7A5, OLIG3, RASGRP3, ZNF114, SPANXN1, RAP1GAP, ZDHHC17, RUNX1, HNF4G, SVIL, PACC1, SPATA31G1, DNAH6, CYTIP, DENND1A, DACT2, NBAS, ZNF804A, DIPK2B, RASGRP1, SAMD5, IDO2, MBL2, MOCS1, NOVA1, CRHBP, SNX24, FEZ1, ICOS, PDE11A, LRFN5, CTSO, KIF26B, DPEP1, BTN2A2, FAIM, PCSK2, ABCC9, CCDC59, CLTA, GABRP, PYHIN1, KCNV2, SNTG1, ATG5, FAM222A, ZAP70, TLE3, USPL1, LDB2, FMN1, TOM1L1, EXT1, ERCC6L2, IQGAP2, THRA, CCDC90B, CEP112, SPRED2, ZNF423, GABRA2, ST3GAL4, CAPZA2, NXPH1, COG1, DNAJA2, RBMXL3, CHST11, CNOT2, MIXL1, ETS1, BCL9, ERI3, SMIM3, TYRO3, SYCE1L, MACIR, NECTIN1, MAPKAP1, TRIM24, B3GNT5, PAQR8, FYB2, EVC, KDM6B, PALMD, PHLDA1, ZNF169, POMT1, FBXO33, ADAMTS17, SLAMF1, UBP1, MRAP, DRD5, MACO1, MYBPH, CHD6, UGT2A3, MYLIP, SYBU, MID2, PSME3IP1, SAYSD1, ZMAT4, TAFA2, BICD1, SCD, CDKN3, TLK2, HCN1, RGMB, WNT3, PLEKHA6, PCDH9, FOXB1, CEP120, MGST2, MRGPRX1, TGFBR2, ZNF431, SOD3, AFP, VWC2, OXR1, COL11A1, HACE1, ERG28, PAPPA, NHSL3, NOG, FAM3B, JCAD, CDH9, DCC, PXDN, ALX1, RAB11FIP2, CORO2B, TP63, EHF, THNSL2, PAMR1, PARD3, TARBP1, ZNF670, ZNF385B, NMUR2, POLR2A, SHISAL2B, HIGD1A, GLUL, SORL1, CIROP, SPATA18, RABEP1, GNB4, SLC71A1, RNF112, KCNH8, RGS6, FTMT, SLC14A2, PDK1, RPLP1, IFRD1, WDR5, GAB1, PRPF40B, DMD, ELAPOR2, TAC4, PRMT2IP, EPHA2, TANK, RAPGEF4, DUSP5, TTLL2, OR6V1, ZNF385D, PLXNA2, EVA1C, APELA, TRAF6, CSMD1, SIM1, IP6K1, DMRTA1, CARMIL1, FH, PKN2, FABP6, CBLB, LIFR, MCC, PSKH2, TMEM164, UNC93A, LMAN1, AGPAT3, GJA1, TRABD2B, ZNF507, VGLL4, MTNR1B, RSPO2, ACVR2B, ELOVL5, SLC9A9, VMA21, HELB, STXBP6, H2AC11, ALK, FBXL17, PSMD9, FSHR, PHF21B, TNFRSF9, SNX19, MGST1, CST6, TLK1, HAS3, AOPEP, RIT2, PLAUR, NAMPT, AFM, MGA, DPRX, PBDC1, GRIN2B, MTUS1, DHFR2, OPRM1, BAMBI, NDUFAF5, GNPDA2, RGS5, POMT2, AKR1D1, PAPSS1, EDIL3, FAM170A, TBX3, MEP1B, SERPINE2, DACH1, SDK1, GPD2, ZNF385A, MBNL2, RIN2, ANKRD55, HS3ST2, CSTF2T, BCAS1, CCNG1, TRPA1, SNRNP48, FLNB, ACTN4, CNDP2, SKIDA1, PALM2AKAP2, ZNF395, SLC38A2, DVL2, GPAM, RRBP1, MCFD2, ORAI2, AJAP1, ANKS1B, CCDC198, RBBP6, ANXA1, CTNNB1, SPAG17, CHMP6, MAGI3, RSU1, TXLNA, FBP1, RANBP3L, ABRACL, CRX, FSCN1, GRIK3, NR2C1, TMTC2, CDK6, ZNF608, SULF1, GATA4, KHDRBS3, RAB20, COMMD7, PIRT, SMAD3, PTER, GADD45A, GBX2, SCN10A, ANKMY2, TXNDC5, RELN, CABP7, ZSCAN9, MEF2C, NTNG2, CCDC57, DNAH5, ARAP1, TMEM72, FAM228A, DIO2, CHRFAM7A, MYLK3, AMOTL2, CST1, ZNF536, FMOD, CSNK1G3, EMSY, PRIMA1, SMYD2, KIF21B, TMPRSS11E, RHOU, MBNL1, MARCKSL1, MTMR2, CADM1, RPE65, NSMAF, NPBWR1, CABIN1, STK31, PDGFRB, B4GALNT2, TTC39B, ZIC3, TSPYL6, TRPC7, TECRL, PAXBP1, LRRC55, C16orf82, PPP2R5A, SLC22A23, LBH, ITPKB, NFE2, ST18, UGT1A4, RAB11FIP3, NAALADL2, CELF2, PLXNA1, NRXN2, CREB1, LHFPL2, GOLM2, SHISA9, DMAC1, ASIC2, PRKCE, RUNX2, COLEC10, MCF2L, IL4R, STPG2, ARMH4, IL17RD, RGS18, TMEM167A, SIX3, MAP9, LUZP2, SLC4A8, CDKN2B, SH2B3, GK, EML4, PABPC5, SH2D6, ANGPT1, ELF2, ZNF496, SPOCK1, SUGP2, RPS6KA3, TSPAN18, POU5F1B, OR6Y1, PIK3C2A, UNC79, SPATA7, BRI3, SLC1A2, KDM2B, FBXO15, HSPH1, CDH11, CNGA4, CD200, IMPG2, CRISP1, ERCC4, FOXO6, LRIG3, TMEM212, USB1, VDAC2, ARID5B, EEA1, B3GNT2, SPANXN3, MAP3K8, DENND4C, COL10A1, BMP2, EPHA3, MEP1A, HEXIM2, ZCCHC7, TSHZ3, SLC6A7, ZNF668, ZPLD1, UTRN, PPFIBP2, SHOX2, PIPOX, CGNL1, SUCNR1, H4C12, ZFPM2, BANF2, PSMG1, PRRC1, GRM5, NRP2, FIBIN, BARHL1, HABP2, ZNF708, USP24, NOS2, EPHA4, ZNF664, CROCC2, TRMU, KCNV1, TMEM225, MSANTD1, RCN1, BRWD3, MMRN1, DAP, LYZ, RPTOR, CHCHD6

Column: NIHMS1874945-supplement-Table_S5.xlsx-D0LEF1-Gene_Name
Caption: Model of SOX2 and WNT/β-catenin interactions during NMP specification. See also Figure S6 and **Table S5**
Genes (1492): YIPF1, CDIPT, NIFK, CCDC171, CASP9, ECE1, HNRNPH3, ZFP1, CDC42EP3, INAFM2, AFG1L, CIAO3, KCNN2, BBLN, RFXANK, SRRM1, GPR63, PELI1, MATR3, IMP3, PTGES2, FZD9, CLDN9, UQCRC2, TMEM82, USH1G, TBC1D13, USP12, PRCC, ESCO2, SLU7, ASH2L, PIK3R3, DYNC1I2, PDE8A, TLE2, FJX1, TMEM134, COLGALT1, SETD1B, DYNLRB1, NR3C2, CDK18, NSFL1C, FTO, C1orf159, PAX7, CUL3, CACTIN, LRP8, FCHO1, DFFA, IBA57, NRN1, BRD3OS, INSR, PPOX, CSPG4, UNC13A, ATF2, EMX1, SAMD1, PPP1R12C, FOXO3, PUM3, ST3GAL2, P3H4, ZNF581, SOCS2, SPATA24, SNX32, PPCDC, MMS22L, POU3F3, RFC3, SEC22C, ZBTB2, BCL9L, COASY, YJU2, PLEKHG5, MTMR8, SS18, NR6A1, POLI, TMEM63C, TCP11L2, C19orf25, ADGRB1, TMUB2, AP2M1, CROCC, DIDO1, NFKBID, WNK1, SPAG7, LAMA5, SCNM1, RPL26, SAMD11, MRPS15, ZNF408, TMEM74, RTBDN, SETD1A, U2AF1L4, IFT52, OLIG3, SYNGR2, ORMDL3, CXXC5, ARID3A, RHOBTB3, SNX17, POFUT3, TMEM147, PLLP, HAND1, DYNC2I1, GGA1, BZW2, BAP1, SSBP4, LOXL1, RAB43, ATOH1, CPD, ZFYVE26, MRPL44, EPHA1, ANKRD11, NCAM1, CYRIB, MKNK2, FKBP14, RNASEK, TARDBP, DDX59, PRDM15, CDKN2C, FBXW5, DPF3, RDH14, RBL2, MFNG, PAICS, NOP14, AKR1B1, LACTB, SCAMP3, ZNF548, STX18, CMC2, LMBR1, PHETA1, CXXC4, PTPN3, CRB1, PNPLA6, CLIP2, BIN3, ZNF614, UBTF, SIDT2, FGF9, SRRT, PRKCI, HSP90AB1, DUT, CASZ1, EWSR1, AMN1, SMARCAL1, DNAJA3, CNPY2, HTR1B, MEIS3, GNB2, AHDC1, TBX15, MLST8, NFAM1, CAPS2, CTDSP1, NPRL2, KDF1, FYCO1, PRR14L, NKX2-2, E2F6, NEIL1, SIPA1L1, CLPTM1, ARF3, ZDBF2, ZNF251, PLD2, RNFT2, FLRT2, NOA1, GTF2H4, IER5, ALG3, GFY, ATP6V1F, PTDSS2, CCDC126, IKZF4, USP9X, PSMG4, UBE2Q2, PSMF1, HHIPL1, SLC29A2, STAU1, PET117, NOLC1, HSBP1, TAL1, URB2, MN1, AMOTL1, BICRA, SOX17, TUT4, RPS11, PLK1, TMEM115, PRELID3A, TPK1, NASP, ATP5PF, LRFN5, STX5, RSRC1, LNPEP, CD2AP, MAP3K12, SGMS1, SLC3A2, AFTPH, LSG1, PSMA1, CENPX, CCT8, MEGF11, CENPU, RPS15A, WDR81, TYW5, ABHD17A, SSH2, LIG1, SNAP29, FBF1, SLITRK4, USP35, NHS, AKAP8L, CDK5RAP3, TMEM11, CITED2, ZCCHC2, HOPX, SPSB2, YRDC, MAST1, OSR2, CCDC59, MICALL2, ZNF335, CEBPA, RPL8, VASP, STARD10, CRYZL1, METTL16, PIGM, DHFR2, UNC5B, CHID1, MED1, ZKSCAN5, RAB5C, UFSP2, GRAMD2A, DET1, PHACTR1, SELENOV, STKLD1, SAP30, LARGE1, MAN2B2, SH2D3C, NOG, LTBP4, UBA1, SCRIB, AKAP1, GLO1, COX7B, UBC, CCDC28B, SQSTM1, MED23, ANKRD39, FBXL14, FBRS, DUSP10, PRDM4, KEAP1, ATR, PCDHGC4, MTRES1, RPL22, FRS2, ANKRD63, SRCIN1, NFATC4, NELFB, HPSE2, RANBP17, TMEM208, TET1, PTH1R, JADE1, PPM1A, SLC9D1, MIGA2, CUL2, FAM135A, FKBP10, ZNF324, TAF15, KAT6B, PCMTD2, TMEM14B, SLC45A1, KPNA6, TENM3, TFAP2D, NDUFA7, RALBP1, TMEM39B, JARID2, MAPK14, NFKBIL1, ECHS1, HSD17B12, ADPGK, GFUS, SF3B1, DYNC1H1, LINS1, MCOLN1, DAB2IP, ZFAND3, DDX23, ETF1, MTMR14, TMEM116, DCTN2, FAM110D, PPP4R3B, NATD1, LDLR, UBE2N, SURF6, BAZ1B, TNNT1, RNF114, DNAAF3, CA11, SELP, SLC2A3, WASF2, PYDC5, SLC10A7, ONECUT3, FGFR1OP2, DENND1A, ETFBKMT, CDYL, RC3H2, KDM6B, EXTL1, KLLN, INTS9, JOSD2, CASTOR1, TMEM18, GPR157, ZNF579, NR2C2AP, C19orf53, PDK2, SMC1A, DENND3, RNF4, COA8, ZNF174, PPM1G, LETM1, PSMD3, VSTM2L, STK35, ERF, SLC46A3, ASPNAT, THAP1, EIF2D, TMEM248, PAX6, ZBTB7B, LRATD2, EIF3B, LGALS1, AXIN2, ZNF224, UBE2I, ATP13A2, PDGFRA, LRPPRC, UBR3, LAMTOR2, CALR3, SLC39A6, SMARCD2, ARL17B, OGA, EFCAB14, POM121C, PGD, TUBGCP5, NTAN1, UQCC6, SCAMP2, MKKS, CLEC11A, ATP2B4, RTTN, CRABP2, LIG3, PEX5, ADGRL1, KIF16B, USP54, DNAJC12, CCDC106, KLHL25, DRG1, SKA3, SNX15, AHCTF1, VPS72, SBDS, TXNDC12, GET3, SZRD1, GIT1, ADARB1, PUSL1, FEM1B, MGRN1, IKBKE, EDEM3, PLEKHH3, PDE4A, TTC21A, GON4L, ATOSB, TRAPPC3, ALX4, CIP2A, TCEAL8, EPOP, MAD2L1BP, TMEM14C, RNF31, ARMH3, OTUB2, NR2F6, DLAT, DPF1, FAM20B, SLC12A5, KAZALD1, SYNE4, HDGF, TONSL, SREBF2, ZW10, KIAA1191, DHX35, PPP6R1, SMPD2, MYOF, ZNF829, ORAI3, CPSF3, CXorf38, RGL2, NEU1, LALBA, WRAP53, LENG9, COPE, TAOK3, RBM4B, GOLGA3, ATG16L2, SLC25A4, AP1S1, QRICH1, RPS2, SH3GL2, RAX, PPP3CB, PIKFYVE, RANBP9, CISD1, MOB3C, ZNF790, BMF, ABI2, HOXC13, ADGRL3, PHF5A, RAB1B, MED22, SREK1IP1, KCTD6, CNEP1R1, SMYD2, NOL9, PXK, KLHDC3, CYP1A1, ZNF621, C1orf53, ZNF703, SP6, H3C2, ZDHHC8, GRB2, EDA, SOX1, GAS2L1, CDKN1B, ISM1, RPL17, MFAP2, NTMT1, ZZZ3, CCDC9, TMEM161B, NOC2L, APBB2, DNAJC16, BCLAF1, LTA4H, ERCC6L2, DNAH17, TBKBP1, ULBP1, OAF, MKLN1, GALE, WASF1, LHX6, CHRNB4, WDR5, PSMD5, SHKBP1, PRDX2, INO80, FKBPL, C3orf80, AP4M1, KCNC3, FAM89B, YBX3, SPACA6, PLEKHA8, EFNA3, ERCC1, SSBP2, CSNK1E, PTPRS, RASL10B, ST6GALNAC6, HOXD11, TSC1, POC1B, DCTN6, FMO1, TMEM41A, SLC25A23, MAGI1, SARAF, HES7, OGFOD3, SPRED2, UHRF2, CFAP91, ZNF704, NKX3-2, SCYL1, PTPRH, NKTR, THUMPD1, SCRT1, LRP12, YPEL5, BCORL1, OCEL1, ZNF414, ADGRL2, PHF13, SLC25A39, NOL12, UROD, PTGFRN, GUCD1, PHF12, RCC1, ADGRV1, FBXW11, AKT2, NOP16, SREBF1, BCR, RPN2, TPRA1, SUPV3L1, MFSD12, ATP6V0A2, PEX13, PLCB4, C10orf143, MAT2B, C4orf46, ZNF629, C2CD5, RPL23A, INPP5A, HOXC4, SMC3, TIMM13, DDIT4, CADM3, SERPINH1, SLC9A6, DRAP1, IER5L, DBN1, LTO1, AP2S1, BUB1B, ZNF668, INCA1, NPY1R, GPS1, SRR, POLR2E, CABLES2, SMPD3, HTD2, HSP90AA1, DUSP7, ITGA3, NUP58, BZW1, ZMIZ1, SLC66A2, BROX, MAML3, ZNF444, BLTP2, STXBP4, PRDX1, MRPL28, DBX1, BIRC5, MTCH1, MDH2, RARA, RIC8B, CCDC77, SLC6A9, RPL18A, PSD2, C18orf21, VASH2, DAD1, PPP1R1A, LLGL2, GABRG2, ACSS3, UCHL1, PPP2R5B, CCDC86, ZNF566, AUP1, DBP, GGNBP2, CYP2R1, MOB3A, GGA3, HAUS8, ARL6IP6, RNF121, OGFOD2, ZNF570, ATP5F1C, ZBTB14, SETD2, EHD1, BTBD10, GCLC, RSPO2, DLST, ZNF256, SPDL1, ABCF3, PMEPA1, EEF1D, SMARCB1, NDUFV1, RNPS1, NKAIN4, RSBN1, WBP4, COG2, IFT43, INTS10, BRI3, NKX2-1, RBM27, ZNF500, LDHD, XXYLT1, RPS19, CLK4, ZNF628, FZD1, NAA35, FLYWCH1, NR5A2, NPHP4, RBAK-RBAKDN, PNN, PSD, KLC2, DPAGT1, RPL27A, MBLAC1, CLN3, VIPAS39, LRRN3, WDR43, ZNF416, CALM3, NDUFS7, GTF2H3, CAND1, PKN1, MRPS11, CEP350, NTNG1, CDC26, EGLN2, ZFHX3, LRRC32, EFCAB11, PEMT, CYB5D1, METTL26, ZC3H7B, JDP2, FHIP1B, NCAPG2, KDELR2, TSLIG3B, COMMD4, TAB3, SLAIN1, TNFRSF1A, GPATCH3, HAUS3, SLC35B1, BAZ2B, GID4, SPAST, HROB, WRNIP1, HDAC6, NCOR2, GLYATL1, HSD11B1L, KLHDC10, PITX2, CPSF4, SNX18, GVQW3, TRNAU1AP, DLGAP4, SLC12A6, SAMD14, ANP32B, PXT1, ZNF808, SLC25A53, TCEA1, PRIMPOL, FKBP5, CHAF1A, CBX6, GSK3A, CDK12, MAX, PEX14, PANK3, DISP3, DNAJB6, DAZAP1, TBL1X, WDFY1, FLNA, COQ8B, TADA3, DUS1L, FBXO9, EPHA3, TUG1, ATXN7L2, HCFC1R1, ARX, TBC1D14, DNAJC17, ETHE1, PPIP5K2, AURKAIP1, RTEL1, KLHL8, POLE, SMUG1, MYCBP2, PCNX3, SUMF1, SMG5, ZNF286A, GLDC, SYT7, SPRTN, SEC14L1, PPT2, CSNK2B, TMEM161A, NUP54, ARRDC4, RAB11FIP1, LRP10, HERC1, HSPG2, WNT2B, SPA17, CCAR2, PNKD, TXNDC9, RCAN1, GINS3, ZMYM3, CHD7, CCDC90B, SLC35D4, PAX1, AIFM1, MAPKAPK2, DNAH2, DENND4A, PREX1, RAB40C, TDP1, TMEM245, C12orf57, RNGTT, PRKCG, MXI1, DSTYK, NDST2, HDAC5, MGAT4B, MRPL24, KCTD11, SPRY4, PCDH9, KLK10, RASAL2, SHARPIN, DENR, SHD, CAPNS1, JPH3, STRIP1, BAZ2A, NR2F2, OSBPL1A, EEFSEC, MEMO1, ACADVL, LRRC28, SYNC, CPPED1, NT5C2, USF3, AHCYL2, CDC20, LRIG1, ZER1, GLI1, MEF2D, TNK2, PEX19, FOXJ2, MRTFA, KLHDC8B, NSUN7, CFAP70, CHMP4B, CELF2, ZNF302, COX16, MFN2, ATF7, ZNF420, ZNF395, LIN54, PPP1R13L, POGZ, CUX1, FAM53C, RAP1A, TRIR, CDC14A, MDH1B, HMCN2, RBBP5, PRADC1, PIAS4, KDM5B, REM2, TRIM62, ATL2, DNAJC8, FSIP1, TRAF4, EDRF1, SIX2, ZNF165, RNF187, MAU2, USP48, SBNO1, IRGQ, MEX3B, ABCF2, ZNF512B, SYPL2, CAMKMT, RFC5, LZTS3, SUB1, SLC4A11, MPP2, RNF128, EFNA4, GSPT1, SATB2, ADCY1, TSKU, RPLP2, DIAPH1, ATP6V0D1, ZFTA, ZBTB22, FOXN3, GMFB, FNDC3B, MRPS23, USP15, RBM39, ANKRD13C, SEC16A, NCAPG, LSR, PHB2, THAP2, ADAT3, ASXL1, SGPP2, VAX2, ARSK, PALLD, C2CD3, UBQLN4, PEX3, TSR2, RWDD1, LARP1, RPS6KB2, ACTR1B, CUL1, SBK1, FMNL2, RPL12, EN2, PEX16, LMBRD1, TAGLN2, SLC25A10, DCP1A, IREB2, ERLIN2, CLDN19, PALD1, DPH1, FLCN, STRN, FBXO33, DCLRE1B, LMX1B, CRLF3, NCOA4, TNRC6B, FCSK, POU3F2, HEXIM1, INAVA, MIA3, ERO1B, TSEN54, E2F2, RTN4RL2, DNMBP, FBXO46, MAD1L1, USP36, NDUFA5, GPR137, NYNRIN, CCDC47, ABCA7, LPXN, WWOX, EIF5, EFNB3, ABL1, GPR4, RELA, RESF1, WDR45B, SLC22A15, DLG4, PDE10A, NFYC, EEF2, AGAP2, WWP1, DLL4, SERPING1, LRRC1, SMARCA2, PSMD2, DMAC2, SPAG16, ATXN1L, CACNA1D, VPS8, DAAM1, KCNQ4, NUTF2, PIERCE1, CENPM, KHSRP, CYP26B1, SLC32A1, TADA1, AIRIM, FBXL8, LIN28A, TSC22D4, CLPB, YTHDC2, FAN1, UBFD1, PLA2G15, BCL9, CD82, CADM4, ANAPC5, RPS12, ESF1, TBX20, MYBL1, FGFBP3, SPC25, HYAL2, APOLD1, SCAF1, POC1A, ZNF213, TSPAN3, ZMIZ2, TMEM101, MYADM, SOX11, P3H3, GET4, WDR86, FOXE1, SUCLA2, UTP18, TMED2, ABHD11, MAPKAPK3, KPTN, TLE3, COPS7B, RNF138, IER2, ZNF48, FAM167A, LAMB2, EPS15, MEN1, TMEM132A, SYT5, NPTN, KLF9, TSPAN4, SLC25A11, BANP, WIZ, USP49, ERRFI1, CELF3, IQCE, PGP, KLC4, PLCH2, IMMP2L, PTK7, IKZF5, VPS51, NES, ELK4, EPB41L5, MAF, SATB1, PNO1, OSBPL5, RAPGEF2, METTL9, UNK, SNUPN, KCNJ4, UNCX, VRK1, TMEM141, ARV1, DCP1B, TSPAN15, SNRPC, ATF7IP, GGN, MYL6B, CYC1, CELSR2, TIMM9, PGAM1, SNRPA1, ANKFY1, EHMT2, PLBD2, ROBO1, PHF23, FUBP1, DLX6, MKNK1, RAP2B, PNKP, GPHN, AXL, UPF2, CFD, GTPBP3, CFAP119, EEF1A1, FBXL7, KDELR3, ZNF687, KMT2D, FKBP8, STRADA, SYMPK, DMRT3, ZNF219, AP1B1, GPR108, TUT7, RPL32, DOK4, ATG2A, ZNF521, TRAPPC9, GLUD1, MCM4, PRCD, MKRN2, ZMYM6, PLCH1, VPS13D, RAF1, POR, ITPRIP, ZNF225, PIAS3, SAYSD1, HASPIN, INPP5B, FOXK1, PMS2, MAP10, FOSB, ZNF524, INTS4, WASL, ASH1L, SLC35B4, ZNF787, GCDH, CLEC16A, CTNND2, LRRC23, SEMA6B, PPA1, TAF3, NOTCH3, HUWE1, SCAMP1, SAP130, RELCH, UNC5A, ZNF692, CALCOCO1, DMAP1, SUPT5H, TEX13C, LSM14A, NECTIN1, KLF15, MRPL54, PUF60, TEX2, PCSK5, AMBRA1, INAFM1, LMAN2L, KRT8, IRF2BP1, ZYG11B, CHP1, KTN1, ARID1A, ZSWIM6, TTC32, CTBP1, U2SURP, KBTBD7, ADGRA2, LSM5, TRABD, HS6ST1, NACC1, KANSL3, SLC26A6, STX3, AP3B1, RMC1, CCNC, ZNF354C, SF3B2, SOS1, TMEM127, MERTK, CDH4, MORN1, SERTAD3, TLE6, ADCY6, THAP11, OLIG1, PCDHB1, CIC, INO80E, ADRM1, CNNM4, PPP1R9B, MFSD11, CDCA7, ORC4, PDF, KCNH2, CHMP1B, ZNF503, NDC1, MFAP3L, RBX1, EFNA5, UBALD1, KDM1B, ERGIC2, SEMA6A, TMED9, LANCL2, FOXN2, PAK5, USP39, TTC21B, VPS26A, ACAP3, LAMA1, TBX3, UBAC1, KCNJ11, EPHX3, TCF12, DNM1L, PITPNA, CKAP5, ITGB3BP, CCDC57, SLC8B1, S100PBP, INPPL1, TCF3, C7orf33, AKAP11, CSDE1, CCDC15, DAZAP2, SH3RF2, DCTN5, TBCC, GATAD2A, GHDC, CA4, MIA2, NECAP1, NABP2, AGA, LGI1, HIVEP1, TJP3, SAMD5, TFAP2B, ZNF143, SLC35C1, DDX39A, ARL5A, TESC, MSL1, TESK1, RBM6, GLRX3, CIAO2A, PTMA, SF1, ADAMTSL5, ERGIC1, CNPY4, WDR31, CITED1, USP3, H4C9, RABAC1, CLP1, REEP4, NPM3, TMEM121B, GPBP1L1, GMEB1, ZNF609, CHST11, MAK16, BRF2, LRFN3, PTPN21, ACTL6B, EFHC1, BTRC, DARS1, PRXL2B, RASAL1, LMNA, IKBKB, CHCHD6, ANKRD13A, IARS2, CDKN2A, ZNRF1, TMEM167B, CTTNBP2, ZBED11, DHX33, MIEF2, GRM2, RNF44, UVSSA, KLF13, ABCA1, STK10, USP30, EMX2, CCDC12, FZD2, PTOV1, HELLS, EML2, FBXO16, FRA10AC1, FAM178B, PSMG2, SPRY1, HEMK1, SMAD6, GASK1A, ABI1, CYBC1, NXPH3, ZNHIT3, FAAH, DNAJB12, FLI1, BAHCC1, CDS1, VPS33A, UPF3A, BORCS6, SRSF9, SYTL1, FUT1, COPS4, XPO7, RBPJ, TOR1AIP1, TMEM242, DDX51, FXYD6, ADGRA1, TCF7L2, METTL1, WDR82, ZNF337, YOD1, RFC2, RBMS2, NTF3, PA2G4, MYEF2, POP7, INO80C, MNT, TNPO1, MTA2, E2F4, DUSP15, AFG3L2, CSF3, MAD2L2, CAMTA1, BEND5, PIP4K2B, KYAT1, RPL10A, CYP20A1, WDR77, CBX8, TBX5, LPIN1, GALM
